Paper: PMC4590810
Source: Rummagene, which extracts columns of genes from supplementary tables. Genes are given as human symbols even where the study used another organism, and not in the table's order.

Column: JPHAR2014-520949.nxml--Formulations
Caption: 2 values calculated from dissolution data (0–50 sec) for AMLO MDFs were given in **Table 4**  Drug release kinectics dataF1F2F3F4F5F6F7F8F9F10F11F12
Genes (10): F3, ATP5PF, F7, F8, F2, F5, F12, F9, F10, F11
